Gene lists read by software from the paper's tables and supplementary files (Rummagene). Names were converted to human gene symbols, whatever the organism studied; row order is not kept.

Genes (14): CSNK2B, TBX5, MYH6, TNNT2, CD44, KCNE4, KCNJ2, SGCD, MYL1, GAPDH, SCN7A, CCN2, SCN1B, MYH7
Column: 13036_2019_139_MOESM10_ESM.docx-0-Gene
Caption: Inc., Republic of Korea. cDNA was synthesized using the SuperScript™ IV First-strand Synthesis System (Cat.NO.189**10**)  Table S2. List of the primers used in this study. (DOCX 16 kb)

Paper: PMC6375184
